Paper: PMC2806312
Gene lists read by software from the paper's tables and supplementary files (Rummagene). Names were converted to human gene symbols, whatever the organism studied; row order is not kept.

Column: JCB_200909127.nxml--Gene
Caption: 0% (0/13 cancers) for HES5 to 35.7% (5/14 cancers) for AKT1 (Tables III and **IV**)  Single gene false positive and negative ratesHES5HSP90AA1TGFB3MYCERBB2FOSL2CSF1RAKT1Total
Genes (8): AKT1 CSF1R ERBB2 FOSL2 HES5 HSP90AA1 MYC TGFB3
